Gene lists read by software from the paper's tables and supplementary files (Rummagene). Names were converted to human gene symbols, whatever the organism studied; row order is not kept.

Genes (8): BRAF, HRAS, KRAS, NRAS, PTPN11, RAF1, SHOC2, SOS1
Column: v1.xml-Table_1-Unnamed_0

Genes (9): ACTC1, CITED2, CRELD1, GATA4, GJA1, MYH6, NKX2-5, TBX20, TLL1
Column: v1.xml-Table_3-Gene

Paper: PMC3401115
